Paper: PMC9757699
Source: Rummagene, which extracts columns of genes from supplementary tables. Genes are given as human symbols even where the study used another organism, and not in the table's order.

Column: 42003_2022_4341_MOESM4_ESM.xlsx-Aleutian_disease-Gene_symbol
Caption: including tolerance to Aleutian disease19, body size and pelt length18, and fur quality and color**2**  Supplementary Data 2
Genes (58): UBXN11, IGF2R, SLC39A6, PHLPP1, LOXHD1, TTC7B, GPR65, SWAP70, TNFRSF11A, GRM8, CATSPERB, PLEKHD1, SBF2, PPP2R5E, RIN3, AMFR, WNT11, CBFB, GNAO1, TRAF3IP2, DOK6, MOCOS, CADPS2, HSF4, SKOR2, CNOT1, SLC39A9, EED, TENM4, SLC10A1, MATCAP1, TCF4, FHOD3, SETD6, GALNT1, OGFOD1, UBE2H, GOT2, ELP2, SULF2, MAS1, EXOC3L1, CLSTN1, SH3BGRL3, CATSPER4, SRSF5, VSNL1, HYDIN, ARK2C, RIT2, NDRG4, FBXO5, GALC, GFRA1, NOX3, SLC24A4, WDR7, B3GNT9

Column: 42003_2022_4341_MOESM4_ESM.xlsx-Body_size_and_pelt_length-Gene_symbol
Caption: including tolerance to Aleutian disease19, body size and pelt length18, and fur quality and color**2**  Supplementary Data 2
Genes (8): PPTC7, RAB11FIP4, WWC3, EPN2, SHROOM2, CNOT12, MAP2K4, WSCD1

Column: 42003_2022_4341_MOESM4_ESM.xlsx-Fur_quality-Gene_symbol
Caption: including tolerance to Aleutian disease19, body size and pelt length18, and fur quality and color**2**  Supplementary Data 2
Genes (15): FGF5, DEFB1, LYST, KIT, KRT71, MC2R, TMIE, TYRP1, SLC24A5, PMEL, MC3R, TYR, MITF, ITGB1, RSPO2
